Paper: PMC12497826
Gene lists read by software from the paper's tables and supplementary files (Rummagene). Names were converted to human gene symbols, whatever the organism studied; row order is not kept.

Column: fimmu-16-1613529.nxml-Table_1-Gene_name
Genes (5): TIMM10B GRAP GAPDH TNFRSF13C RASGRP4
